Paper: PMC10518256 (part 1 of 2)
Gene lists read by software from the paper's tables and supplementary files (Rummagene). Names were converted to human gene symbols, whatever the organism studied; row order is not kept.

Column: 43018_2023_628_MOESM11_ESM.xlsx-EDF1b-Heatmap_scaled_data
Caption: **Source data**  Statistical source data
Genes (86): ADORA2B, AGR3, AKR1C3, AMIGO2, ANO1, ANXA1, ANXA13, ATP7B, BACE2, BAIAP2L2, BCAR3, BTNL8, CA2, CALML4, CATSPER1, CDH17, CELSR1, CKMT1A, CSF2, CST6, CTSE, CYP2C18, CYP2S1, DCBLD2, DDC, DOK4, EREG, FOXA3, FZD5, GAL3ST1, GATA6, GCNT3, GMDS, GPA33, GPR35, GPR87, GPX2, HEPH, HHLA2, HKDC1, HSD17B2, IKZF2, IVL, IYD, KCNE3, LGALS4, LYZ, MUC13, MUC16, MUC17, MUCL3, MYO1A, MYO7B, NHERF4, NMB, NR1I2, PAQR8, POF1B, PTGES, PTHLH, RASEF, REEP3, RGS20, S100A2, SACK1E, SEMA4G, SH3BGRL2, SI, SLC40A1, SLC44A4, SLC5A1, SLC6A20, SPRR1B, ST6GALNAC1, SULT1C2, TESC, TGM2, TM4SF20, TMC5, TNFRSF11A, TOX3, TSPAN8, TTC9, USH1C, VIL1, WNT7B

Column: 43018_2023_628_MOESM18_ESM.xlsx-EDF8b-Bottom_panel; 43018_2023_628_MOESM15_ESM.xlsx-EDF5a-Top_Panel
Caption: **Source data**  Statistical source data
Genes (88): AGR2, AGR3, AHNAK2, ALDH2, ALPK3, ANXA10, ANXA13, AQP3, ARHGAP45, BAIAP3, BCAS1, CAMK2N1, CAPN5, CAST, CAV1, CD109, CDH17, CEACAM5, CEACAM6, CLDN18, COL7A1, CSTA, CTSE, CX3CL1, CXCL14, CYSTM1, DHRS9, DPYSL2, ECE1, EMP1, FAM3D, FLNA, GAPDH, GJB5, GPX2, HOXB2, IGFBP3, IL1R2, INPP4B, KLF6, KRT13, KRT17, KRT19, KRT23, KRT5, KRT6A, KRT7, LAMB2, LGALS4, LY6D, LYZ, MEGF6, MT2A, MTSS1, MUC13, NFAT5, ONECUT2, PADI1, PGGHG, PKP1, PRSS3, PTPN13, REG4, RILPL2, S100A2, S100A6, SACK1A, SEMA3C, SERPINA1, SLC2A1, SLC44A4, SLC60A1, SLITRK6, SPINK1, SPRR1B, SYNE2, TFF1, TFF2, TFF3, TIMP2, TMEM139, TNFAIP2, TSHZ2, TSPAN8, VCAM1, VSIG2, WFDC2, YBX3

Column: 43018_2023_628_MOESM4_ESM.xlsx-Fig2a_bottom_panel-Normalised_gene_expression_values; 43018_2023_628_MOESM2_ESM.xlsx-Table_S8-Unnamed_18; 43018_2023_628_MOESM2_ESM.xlsx-Table_S8-Unnamed_22
Caption: **Source data**  Statistical source data
Genes (50): BTLA, BTN3A1, BTN3A2, CCL5, CD27, CD274, CD276, CD28, CD40, CD40LG, CD70, CD80, CTLA4, CX3CL1, CXCL10, CXCL9, EDNRB, ENTPD1, GZMA, HAVCR2, HMGB1, ICAM1, ICOS, ICOSLG, IDO1, IL10, IL1A, IL1B, IL2RA, ITGB2, LAG3, PDCD1, PDCD1LG2, PRF1, SELP, SLAMF7, TGFB1, TIGIT, TLR4, TNF, TNFRSF14, TNFRSF18, TNFRSF4, TNFRSF9, TNFSF4, TNFSF9, VEGFA, VEGFB, VSIR, VTCN1

Column: 43018_2023_628_MOESM4_ESM.xlsx-Fig2g-Barplot
Caption: **Source data**  Statistical source data
Genes (14): BTN3A1, CD28, CD40LG, EDNRB, ENTPD1, HMGB1, ICAM1, ICOSLG, PDCD1, PRF1, TLR4, TNFRSF14, TNFRSF9, VEGFB

Column: 43018_2023_628_MOESM7_ESM.xlsx-Figure_5b-Gpmagenta_This_study; 43018_2023_628_MOESM2_ESM.xlsx-Table_S7-GPmagenta
Caption: **Source data**  Statistical source data
Genes (221): ABHD17C, ABHD3, ACSL5, ACSS2, AGR2, AGR3, AKR1C3, AKR7A3, ALAS1, ANG, ANKRD22, ANKS4B, ANXA4, AOC1, AP1M2, APOBEC1, ASL, ATP1B1, B3GNT3, B4GALT4, BACE2, BAIAP2L1, BCAS1, BCL2L14, BCL2L15, BDH1, BSPRY, C1orf210, C2orf72, C3orf52, C9orf152, CALML4, CAPN5, CBLC, CDC50B, CDCA7, CDH1, CDS1, CENPV, CGN, CISD3, CKMT1A, CLDN7, CLRN3, CRB3, CYP2C18, CYP2J2, CYP3A5, CYSTM1, DEGS2, DHCR7, DOK4, EFNA4, EFNB1, ELF3, ELMO3, EPCAM, EPS8L3, ERBB3, ERN2, ESRP1, F11R, F2RL1, FA2H, FERMT1, FOXA3, FUT3, FXYD3, FZD5, GALNT12, GALNT3, GFPT1, GJB1, GLB1L2, GLOD5, GMDS, GPR160, GPR35, GPRC5A, GPX2, GRTP1, GSDMB, HDHD3, HGD, HIBCH, HNF4A, HNF4G, HSD17B2, ICA1, IDH1, IFT172, IHH, ILDR1, INAVA, INPP1, KCNE3, KCNK1, KCTD14, KDF1, KLF5, KRTCAP3, LACTB2, LAD1, LGALS4, LGR4, LIPH, LIPT2, LRRC1, LRRC66, LSR, MACIR, MAL2, MANSC1, MAPK3, MARCKSL1, MARVELD2, MARVELD3, MCU, MISP, MKRN2OS, MLPH, MPST, MUC1, MUC13, NQO1, NR1I2, OCLN, OVOL2, PAK1, PAQR8, PBLD, PCYT2, PGCKA1, PIP5K1B, PKP3, PLA2G10, PLBD1, PLCH1, PLLP, PLPP2, PLS1, POF1B, PRR15, PRR15L, PRSS16, PRSS8, PTK6, PTPRH, PTPRR, PUDP, RAB25, RASSF6, RBM47, RETSAT, RHBDL2, RHPN2, RNF128, S100A14, S100P, SAMD13, SDCBP2, SDR16C5, SEPHS2, SERINC2, SH2D4A, SH3BGRL2, SHH, SLC12A2, SLC35A2, SLC35D2, SLC39A11, SLC40A1, SLC41A2, SLC44A3, SLC45A3, SMAGP, SMIM22, SORD, SPR, SQLE, SRD5A3, ST14, ST6GALNAC1, STAP2, STARD10, STK39, STX19, STYK1, SYNGR2, TJP3, TLCD1, TMBIM1, TMC4, TMC5, TMEM125, TMEM144, TMEM45B, TMEM54, TMEM92, TMPRSS4, TMT1B, TOX3, TRIM10, TRIM15, TRNP1, TSPAN1, TSPAN15, TSPAN3, TSPAN8, TST, TTC38, TTC39A, TUFT1, UGT8, USH1C, VDAC1, VILL, VSIG2, XKR9, ZDHHC9, ZG16B

Column: 43018_2023_628_MOESM7_ESM.xlsx-Figure_5b-Bailey_GP1_Pancreatic_Progenitor
Caption: **Source data**  Statistical source data
Genes (1508): A1CF, A4GNT, AACS, ABCA3, ABCC3, ABCC6, ABCD3, ABCG5, ABHD14A, ABHD14B, ABHD17C, ABHD2, ABHD3, ABHD6, ABLIM1, ABO, ABTB2, ACAA1, ACACB, ACAD8, ACADS, ACADSB, ACBD4, ACBD5, ACE, ACE2, ACER2, ACHE, ACOT8, ACOX1, ACP6, ACSL5, ACSM1, ACSM3, ACSS1, ACSS2, ACTL10, ACVR1B, ACVR2A, ACY1, ACY3, ADAM28, ADAP1, ADAT3, ADCY6, ADD3, ADGRG7, ADH1C, ADH6, ADM2, ADRA2A, AFTPH, AGFG2, AGMAT, AGPAT2, AGR2, AGR3, AHCYL2, AK7, AKAP1, AKAP19, AKR1B10, AKR1C3, AKR1C4, AKR7A3, AKR7L, ALAD, ALDH18A1, ALDH1A1, ALDH2, ALDH3B1, ALDH5A1, ALDOB, ALG11, ALPI, AMIGO1, AMN, AMOT, ANG, ANKDD1B, ANKFN1, ANKRD22, ANKRD40CL, ANKS4B, ANO5, ANO7, ANXA10, ANXA11, ANXA13, ANXA4, AP1G2, AP1M2, APAF1, APOBEC1, AQP11, AQP5, ARFGEF3, ARHGAP12, ARHGAP26, ARHGAP27, ARHGAP32, ARHGAP44, ARHGAP6, ARHGEF12, ARHGEF16, ARHGEF37, ARHGEF38, ARHGEF5, ARL14, ARL6IP1, ARRB1, ARSD, ARSL, ASL, ASPHD1, ASPHD2, ASRGL1, ATE1, ATF7IP2, ATOH1, ATP10B, ATP11A, ATP13A4, ATP1A1, ATP1B1, ATP2A3, ATP2C2, ATP6V0A1, ATP6V0E2, ATP7B, ATP8A1, ATP8B1, ATP9A, ATXN7L3B, AVL9, AXDND1, AZGP1, B3GALT5, B3GNT3, B3GNT6, B3GNT7, B3GNT8, B4GALNT3, B4GALT4, BAAT, BACE2, BAIAP2L1, BAIAP2L2, BBC3, BCAS1, BCL11B, BCL2L14, BCL2L15, BCL3, BCO1, BCOR, BDH1, BEND7, BEST4, BFAR, BICDL1, BICDL2, BICRAL, BKGD, BLNK, BMP4, BNIP5, BPNT1, BRI3BP, BSPRY, BTBD16, BTBD3, BTBD9, BTC, BTG2, BTNL3, BTNL8, BTNL9, C10orf95, C11orf52, C11orf86, C12orf75, C14orf93, C1GALT1, C1orf115, C1orf116, C1orf198, C1orf21, C1orf210, C1orf226, C2CD2L, C2CD4A, C2CD4B, C2CD5, C2orf72, C4BPA, C4BPB, C4orf33, C6orf132, C6orf136, C9orf152, CA13, CA14, CA8, CA9, CABLES1, CACFD1, CACNA1D, CADPS2, CALHM3, CALML4, CAMKMT, CAMSAP3, CAPN12, CAPN13, CAPN15, CAPN5, CAPN6, CAPN8, CAPN9, CARD10, CARD11, CARMIL1, CARMIL3, CARNS1, CASK, CASP10, CASP6, CASP7, CASR, CASZ1, CATSPERB, CBLC, CBX4, CBX7, CBX8, CC2D1A, CCDC120, CCDC121, CCDC174, CCDC24, CCDC6, CCDC88C, CCL15, CCL24, CCNB3, CCNI2, CCNO, CCRL2, CCSER1, CD164, CD2AP, CD55, CDC42BPA, CDC42EP1, CDC42EP5, CDC50B, CDH1, CDH16, CDH17, CDHR2, CDHR5, CDKN2AIP, CDR2, CDR2L, CDS1, CDX2, CEACAM1, CEACAM18, CEACAM5, CEACAM6, CEBPA, CEBPG, CEMIP2, CENPV, CES2, CFAP65, CFTR, CGN, CHDH, CHMP4C, CHN2, CHP1, CHRNA5, CHST4, CIDEC, CILK1, CIMIP2C, CISD3, CKMT1A, CKMT1B, CLCA1, CLCN1, CLCN2, CLCN3, CLCN5, CLDN12, CLDN15, CLDN18, CLDN2, CLDN23, CLDN7, CLIC5, CLINT1, CLIP2, CLMN, CLRN3, CLYBL, CMBL, CMPK1, CMTM8, CNKSR1, CNNM1, CNNM3, CNNM4, CNPPD1, COBL, COG3, COG7, COL9A1, COLGALT2, COQ8A, CORO2A, COX15, CPD, CPEB3, CPT1A, CRACD, CRACR2B, CRB3, CREB3L1, CREB3L3, CRIPTO, CRYL1, CRYM, CSTPP1, CTDSPL, CTPS2, CTSE, CTXN1, CXADR, CXCL16, CXCL3, CYB5A, CYFIP2, CYP2C18, CYP2C19, CYP2C9, CYP2J2, CYP2S1, CYP3A4, CYP3A5, CYP3A7, CYP4F12, CYP4F2, CYP4F3, CYP4V2, CYP51A1, CYSTM1, DACH1, DAG1, DAGLA, DAP, DAPK1, DBNDD1, DBNDD2, DCAF11, DCDC2, DCLRE1A, DDAH1, DDC, DECR2, DEGS2, DENND11, DENND2D, DENND4C, DEPTOR, DGAT1, DGAT2, DGKQ, DHRS11, DIAPH2, DISP1, DKK4, DLG3, DMBT1, DMTN, DNAH2, DNAJC22, DNM2, DNMBP, DNPH1, DOK4, DOP1B, DQX1, DTX4, DUOX2, DUOXA2, DUSP18, DUSP19, DUSP8, DYRK2, EAF1, EDN3, EFCAB14, EFCC1, EFNA1, EFNA2, EFNA4, EHF, ELAPOR1, ELF1, ELF3, ELL3, ELMO3, ELOVL6, ELOVL7, EML2, EML4, ENAM, ENPP4, ENTPD2, ENTPD5, ENTPD6, ENTPD8, ENTREP1, EPB41, EPB41L1, EPB41L4B, EPB41L5, EPCAM, EPHA1, EPHA10, EPHB3, EPHB4, EPHX2, EPN1, EPN3, EPPK1, EPS8L1, EPS8L3, ERBB2, ERBB3, ERCC5, ERG28, ERICH5, ERLN, ERN2, ESRP1, ESRP2, ETFBKMT, ETHE1, ETNK1, ETV4, ETV7, EVX1, EXOC3L4, EXOC6, EXPH5, F2RL1, F5, FA2H, FAAH, FAAH2, FABP2, FAIM2, FAM107B, FAM110C, FAM117B, FAM135A, FAM171A1, FAM174B, FAM177B, FAM222A, FAM3A, FAM3B, FAM3D, FAM47E, FANCF, FARP2, FBP1, FBXO34, FBXO46, FCGBP, FCHO1, FCSK, FDFT1, FER1L6, FEZF1, FFAR4, FGD4, FGD5, FGF20, FGFR2, FGFR4, FHDC1, FHIP1B, FHIT, FIZ1, FKBP1B, FMO5, FNBP1L, FNIP2, FOXA1, FOXA2, FOXA3, FOXD2, FOXO4, FOXP4, FOXQ1, FRAT1, FRAT2, FREM2, FRK, FRY, FUT2, FUT3, FUT4, FUT6, FXYD3, FYCO1, FZD5, GADD45G, GAK, GAL3ST1, GALM, GALNT12, GALNT3, GALNT4, GALNT6, GALNT7, GALNT8, GATA4, GATA6, GATM, GBA2, GBA3, GBP3, GCC2, GCH1, GCKR, GCNT3, GCNT4, GCOM1, GDA, GDF15, GDPD1, GDPD2, GDPD3, GDPGP1, GFPT1, GFUS, GGT6, GHDC, GIPC2, GJB1, GKN2, GLB1L2, GLUD2, GLYCTK, GLYR1, GMDS, GMIP, GNA11, GOLGA4, GOLM1, GOLT1A, GPA33, GPC5, GPD1, GPD1L, GPR160, GPR35, GPRC5B, GPRC5C, GPRIN2, GPT, GPX2, GRAMD1B, GRAMD1C, GRAMD4, GRID2IP, GRK5, GRM8, GRTP1, GSDMB, GSKIP, GSR, GSTA1, GSTK1, GSTM3, GSTM4, GSTO2, GUCY2C, HABP2, HADH, HDAC11, HDHD3, HECTD3, HEPACAM2, HES1, HES6, HGD, HHLA2, HIBCH, HID1, HIGD1A, HIP1R, HIPK2, HKDC1, HMGCR, HMGCS1, HMGCS2, HNF1A, HNF1B, HNF4A, HNF4G, HNMT, HOOK1, HPDL, HPGD, HPS1, HR, HS3ST5, HSD11B2, HSD17B11, HSD17B2, HSD17B7, HSH2D, HTR1B, HTR1D, HYAL1, HYKK, ICA1, ICOSLG, IDE, IDH1, IDI1, IDNK, IFT172, IGSF9, IGSF9B, IHH, IL17RB, IL17RE, IL17REL, IL22RA1, IL7, ILDR1, IMPA2, INAVA, INPP1, INPP5J, INSIG1, INSR, IQCE, IQGAP2, IQGAP3, IRF2BP1, ITLN1, ITPK1, ITPKA, ITPR3, ITPRID1, IVD, IYD, JADE1, JPH1, KALRN, KAZALD1, KBTBD11, KBTBD12, KBTBD7, KCNC4, KCNE3, KCNH8, KCNJ11, KCNJ3, KCNK1, KCNK10, KCNK15, KCNK5, KCNQ1, KCTD14, KDF1, KDM3B, KDM6A, KHNYN, KIAA0319L, KIAA0513, KIAA1549, KIAA1958, KIF12, KIF13B, KIF21B, KIF5B, KLC4, KLF15, KLF2, KLF3, KLF4, KLF5, KLHDC7A, KLHDC9, KLHL23, KLHL25, KLHL32, KPNA7, KRT8, KRTCAP3, KY, LACTB2, LARGE1, LARP1B, LARP4B, LASP1, LCOR, LDHD, LDLR, LFNG, LGALS2, LGALS3, LGALS4, LGALS9, LGALS9B, LGR4, LGR5, LIMA1, LIMD1, LIME1, LIPE, LIPH, LLGL2, LMO4, LMO7, LMTK1, LMTK2, LNX1, LNX2, LONRF3, LPAR2, LPCAT4, LPIN1, LPIN2, LRATD2, LRBA, LRIG1, LRP10, LRP5, LRRC1, LRRC19, LRRC26, LRRC31, LRRC56, LRRC66, LRRC75A, LRRC8B, LSR, LSS, LYPD6, LYZ, LZTS3, MACC1, MACIR, MACROD2, MAGI1, MAGI3, MAGIX, MAN2A2, MANEAL, MANSC1, MAP1S, MAP2K6, MAP3K13, MAP3K21, MAP7, MAPK13, MAPK3, MARCKSL1, MARVELD2, MARVELD3, MATCAP2, MATN2, MBNL3, MBOAT1, MBTD1, MCCC2, MCF2L, MCU, MDK, MECOM, MEP1A, MFHAS1, MFSD6, MFSD6L, MGAT3, MGAT4B, MGLL, MGST2, MGST3, MIA2, MICU1, MID1IP1, MIDN, MINDY1, MISP, MKRN1, MKRN2OS, MLLT3, MLPH, MMAA, MMEL1, MMP15, MMP7, MNX1, MOB3B, MOGAT2, MPC2, MPST, MRAP2, MRM1, MRPS25, MS4A8, MSLN, MSMO1, MST1R, MTHFR, MTIF3, MTMR10, MTMR11, MTMR12, MTMR8, MTUS1, MUC1, MUC13, MUC17, MUC20, MUC3A, MUC5AC, MUC5B, MUCL3, MUTYH, MVP, MYB, MYCN, MYD88, MYH14, MYO10, MYO1A, MYO1D, MYO5B, MYO5C, MYO6, MYO7B, MYOM1, MYORG, MYRF, MYRFL, NAALADL2, NAPEPLD, NBEAL1, NBEAL2, NBR1, NCKIPSD, NCMAP, NCOA2, NCR3LG1, NDOR1, NDRG2, NEBL, NEK3, NEURL1, NFIA, NHERF1, NHERF4, NHSL1, NHSL3, NIPAL1, NOS1AP, NOSTRIN, NOX1, NOXA1, NPAS1, NPC1L1, NPDC1, NPSR1, NQO1, NR0B2, NR1H3, NR1I2, NR2F6, NR3C2, NRG3, NSMCE4A, NSUN3, NUDT12, NUDT16, NYNRIN, OARD1, OCEL1, OCLN, ODAM, OLFM4, ONECUT2, ONECUT3, ORC2, ORMDL3, OSBPL10, OSBPL2, OSBPL7, OTC, OVGP1, OVOL1, OVOL2, P4HTM, PAFAH2, PAK1, PANK1, PAQR8, PARD3B, PARD6A, PARD6B, PARM1, PARP4, PATJ, PATZ1, PBLD, PBX1, PBXIP1, PCBD1, PCBP4, PCDH1, PCDH20, PCK2, PCSK9, PCYT2, PDCD4, PDE11A, PDE12, PDE4C, PDK2, PDX1, PDXDC1, PDZD8, PDZK1, PDZK1IP1, PEX11A, PEX11B, PFKFB2, PGAP3, PGBD2, PGCKA1, PGPEP1, PHETA1, PHGR1, PHKA2, PHOSPHO2, PHYH, PIGR, PIK3C2B, PIK3CB, PIP4P1, PIP5K1B, PIWIL2, PIWIL4, PKDCC, PKP2, PKP4, PLA2G10, PLA2G4F, PLAAT3, PLAC8, PLCB3, PLCB4, PLCE1, PLCH1, PLD1, PLEKHA6, PLEKHA7, PLEKHB1, PLEKHG1, PLEKHH1, PLEKHJ1, PLEKHS1, PLLP, PLS1, PLXNA2, PMEL, PNKD, PNPLA2, POC1B, POC1B-GALNT4, PODXL2, POF1B, POU2AF2, POU2AF3, POU2F3, PPARA, PPARG, PPARGC1A, PPDPF, PPFIBP2, PPIP5K1, PPM1B, PPM1H, PPM1L, PPM1N, PPP1R13B, PPP1R14D, PPP1R16A, PPP1R1B, PPP1R26, PPP1R37, PPP1R9A, PRAP1, PRDM16, PRELID2, PREP, PRKAA1, PRKAB1, PRKCD, PRLR, PROC, PROM1, PRR13, PRR15, PRR15L, PRRG2, PRSS16, PRSS33, PRSS8, PRXL2B, PSAPL1, PSD4, PTER, PTK6, PTPN18, PTPN3, PTPRF, PTPRH, PTPRJ, PTPRN2, PTPRR, PUDP, PWWP2B, QSOX1, RAB11FIP1, RAB11FIP4, RAB15, RAB17, RAB19, RAB20, RAB25, RAB26, RAB27A, RAB27B, RAB3B, RAB3D, RAB3IP, RAB40B, RAB40C, RAB43, RAB5B, RABGAP1L, RALGAPA2, RALGPS1, RALGPS2, RAP1GAP, RAP1GAP2, RAPGEF5, RAPGEFL1, RASAL1, RASEF, RASSF6, RASSF7, RAVER2, RBBP8NL, RBM47, RBP2, RBP4, RCOR2, RDH10, RDH12, RDH13, REEP6, REG4, REP15, REPIN1, REPS2, RETREG1, RETSAT, REXO1, RFFL, RFK, RFLNA, RHBDL1, RHBDL2, RHOU, RHPN2, RIMKLA, RINL, RIPK3, RMND5A, RMND5B, RNASE4, RND1, RNF103, RNF125, RNF128, RNF183, RNF186, RNF208, RNF32, RNF39, RNF43, RNPEPL1, RORC, RPH3AL, RPIA, RPS6KL1, RSPH1, RUNDC1, S100A6, S100P, SACK1B, SACK1E, SACK1G, SAMD10, SAMD12, SAMD13, SAMD5, SARM1, SCAMP2, SCAP, SCARB1, SCCPDH, SCD, SCGB2A1, SCIN, SCP2, SCTR, SDCBP2, SDR16C5, SEC23IP, SEL1L3, SELENBP1, SEMA4G, SEMG1, SEPHS2, SEPSECS, SERP2, SERPINB6, SFTA2, SFTPA2, SFXN2, SGK2, SGPP2, SGSM1, SGSM3, SH2D4A, SH2D6, SH2D7, SH3BGRL2, SH3RF1, SH3RF2, SHC2, SHH, SHROOM3, SI, SIAE, SIDT1, SIDT2, SIGIRR, SIM2, SIMC1, SIPA1L3, SIRAL1, SLAIN1, SLC10A5, SLC12A2, SLC13A2, SLC17A9, SLC19A3, SLC1A1, SLC1A7, SLC22A23, SLC25A20, SLC25A23, SLC25A25, SLC26A3, SLC26A5, SLC26A9, SLC27A1, SLC27A2, SLC28A3, SLC29A2, SLC29A3, SLC2A10, SLC30A10, SLC35A1, SLC35A3, SLC35C1, SLC35D1, SLC35D2, SLC35F5, SLC35G1, SLC37A1, SLC37A4, SLC39A11, SLC39A4, SLC39A5, SLC3A1, SLC40A1, SLC41A2, SLC43A1, SLC44A3, SLC44A4, SLC45A3, SLC45A4, SLC48A1, SLC4A11, SLC4A4, SLC4A8, SLC5A1, SLC5A9, SLC60A1, SLC67A1, SLC67A2, SLC68A1, SLC6A19, SLC6A20, SLC7A4, SLC7A9, SLC9A1, SLC9A2, SLC9A3, SLC9A4, SLC9D1, SLX1A, SMAD6, SMAGP, SMCO4, SMIM14, SMIM24, SMPD3, SMPDL3B, SOD1, SORL1, SORT1, SOWAHA, SOWAHB, SOX9, SP1, SP5, SPATA13, SPATA2, SPATA2L, SPATA6, SPDEF, SPIB, SPINK1, SPINK4, SPIRE2, SPOPL, SPPL2B, SPRED2, SPRY2, SPTBN1, SPTLC2, SPTSSB, SRC, SRD5A3, SREBF2, SRSF8, SSBP3, SSTR1, SSX2IP, ST14, ST6GALNAC1, STARD10, STAT6, STBD1, STIM2, STK39, STX19, STX3, STXBP2, STXBP6, STYK1, SUCLG2, SULT1B1, SULT1C2, SVIP, SYBU, SYDE2, SYNE2, SYNGR3, SYT13, SYTL2, SYTL4, SYTL5, TACC2, TBC1D30, TC2N, TCAIM, TCEA3, TCF7L2, TCN1, TCTA, TECPR1, TEP1, TESC, TFF1, TFF2, TFF3, TGOLN2, THEM6, THRA, TICAM1, TINAG, TJP2, TJP3, TLCD2, TLCD4, TLDC2, TLE6, TLX1, TM4SF20, TM4SF4, TM4SF5, TM7SF2, TM9SF2, TM9SF3, TMC4, TMC5, TMEM102, TMEM120A, TMEM125, TMEM139, TMEM141, TMEM144, TMEM150B, TMEM151A, TMEM163, TMEM164, TMEM168, TMEM170A, TMEM171, TMEM176A, TMEM176B, TMEM198, TMEM219, TMEM229B, TMEM238, TMEM238L, TMEM253, TMEM37, TMEM38A, TMEM45B, TMEM51, TMEM53, TMEM54, TMEM62, TMEM63A, TMEM87B, TMEM92, TMEM97, TMEM98, TMPO, TMPPE, TMPRSS2, TMPRSS3, TMPRSS4, TMT1A, TMT1B, TMTC4, TMUB1, TNFRSF11A, TNFSF13, TNIK, TNK1, TOB2, TOLLIP, TOM1L1, TOR4A, TOX3, TPD52, TPRN, TRAK1, TREH, TRIM10, TRIM15, TRIM2, TRIM31, TRIM40, TRIM54, TRIM62, TRNP1, TRPM4, TRPM5, TSPAN1, TSPAN12, TSPAN13, TSPAN15, TSPAN3, TSPAN8, TSSK6, TST, TTC22, TTC38, TTC39A, TTC39B, TTLL6, TUFT1, UBA7, UGT1A1, UGT1A8, UGT2A3, UGT2B15, UGT2B17, UGT2B7, UGT8, ULK3, UNC13B, UNC5CL, UPF1, USH1C, USP54, USP6NL, USP7, UTP14C, VASP, VHL, VIL1, VILL, VIPR1, VPS13A, VPS26B, VPS36, VRK3, VSIG1, VSIG10, VSIG2, VSTM5, VWA3B, VWA5A, VWA7, WASL, WDTC1, WFS1, WIPF2, WNK2, WWP2, XK, XPNPEP1, XYLB, YIPF4, ZBTB18, ZBTB42, ZBTB7A, ZBTB7B, ZBTB7C, ZC2HC1C, ZDHHC1, ZDHHC20, ZDHHC21, ZDHHC23, ZDHHC7, ZFP36L2, ZFPM1, ZFYVE27, ZFYVE28, ZG16, ZG16B, ZKSCAN1, ZMYND15, ZNF33A, ZNF398, ZNF443, ZNF468, ZNF48, ZNF513, ZNF552, ZNF557, ZNF600, ZNF619, ZNF620, ZNF652, ZNF653, ZNF664, ZNF704, ZNF764, ZNF768, ZNF774, ZNF786, ZNF792, ZNF799, ZNF800, ZNF816, ZNF823, ZNF852, ZNF860, ZNF888, ZNRF2, ZSCAN16, ZSWIM5, ZXDA, ZXDB

Column: 43018_2023_628_MOESM7_ESM.xlsx-Figure_5c-Gene_symbol
Caption: **Source data**  Statistical source data
Genes (26): AKR1C3, AKR1C4, ALDH1A3, ALDH3A1, AOX1, CDA, CES1, CYP1A1, CYP2B6, CYP2C19, CYP2S1, CYP3A5, GSTA1, GSTM3, GSTM4, GSTT2, IMPDH1, MGST2, MGST3, TPMT, UGT1A10, UGT1A6, UGT2A3, UGT2B15, UPP1, XDH

Column: 43018_2023_628_MOESM2_ESM.xlsx-Table_S7-GPblack
Caption: individuals, and multiplexed immunofluorescence (IF) was performed on PDAC formalin-fixed paraffin-embedded (FFPE) tissues from **1**  Supplementary Tables 1–14. Clinical and processed data representing the minimum dataset
Genes (232): ACTA2, ADAM12, ADAMTS12, ADAMTS16, ADAMTS2, ADAMTS7, ADAMTSL1, AEBP1, ALDH1L2, ALPK2, ANGPTL2, ANTXR1, ARHGEF17, ARHGEF25, ARMH4, ARSI, ASPN, BASP1, BGN, BMP1, BNC2, C1QTNF3, C1QTNF6, C3orf80, CALD1, CALHM5, CAVIN1, CCDC8, CCDC80, CCN4, CDH11, CDH13, CERCAM, CHRD, CHSY3, CILP2, CLEC11A, CLMP, CLTCL1, CNN1, COL10A1, COL11A1, COL12A1, COL1A1, COL1A2, COL24A1, COL3A1, COL5A1, COL5A2, COL5A3, COL6A1, COL6A2, COL6A3, COL8A1, COL8A2, COLEC12, COMP, COPZ2, CORIN, CPXM1, CTHRC1, CTSK, DACT3, DCHS1, DCLK2, DDR2, DGKI, DIO2, DLX5, DPYSL3, ECM2, EDIL3, EDNRA, EFEMP2, EFS, EGFL6, EMILIN1, EPYC, FAM180A, FAP, FAT3, FBLN2, FBN1, FBXL7, FEZ1, FGF1, FIBIN, FLNA, FN1, FNDC1, FSTL1, FZD1, GALNT15, GAS1, GAS7, GDF6, GFPT2, GLI3, GLIS2, GLT8D2, GPR68, GREM1, GXYLT2, HECW1, HEY2, HHIPL1, HMCN1, HSD17B6, HTRA1, HTRA3, ID3, INHBA, IRAG1, ISLR, ISM1, ITGA11, ITGBL1, JCAD, KANK4, KCND2, KIF26B, KIRREL1, LAMA4, LAMP5, LOX, LOXL1, LOXL2, LOXL3, LRRC15, LRRC17, LUM, MAP1A, MEIS3, MEX3B, MFAP2, MFAP5, MMP2, MRAS, MRC2, MRGPRF, MSRB3, MXRA8, MYH10, MYL9, MYLK, NAALADL1, NCAM2, NEXN, NID2, NKX3-2, NOX4, NTM, NTNG2, NUAK1, NUDT11, NXPH3, OLFML1, OLFML2B, P4HA3, PALLD, PCOLCE, PDE1B, PDGFRL, PDLIM2, PDLIM3, PDPN, PDZRN3, PLA2G5, PLPP4, PLPP7, PLXDC2, PMP22, PODNL1, POGLUT2, POSTN, PRICKLE1, PRKD1, PRR16, PRRX1, PTK7, PXDN, RAB23, RAB31, RARRES2, RASGRF2, RCN3, RFLNB, RNF144A, ROR2, RUNX2, SCARF2, SCUBE3, SDC2, SERPINF1, SFRP2, SGCD, SH3PXD2B, SLC24A2, SPARC, SPOCK1, SRPX2, SSC5D, ST6GAL2, ST6GALNAC5, STON1, SULF1, SYDE1, SYNC, SYNDIG1, TAFA5, TAGLN, TENM3, TGFB1I1, THBS1, THBS2, THY1, TIMP2, TIMP3, TMEM200B, TMEM200C, TNFAIP6, TNFSF4, TWIST1, UNC5B, UNC5C, VCAN, VSTM4, WNT2, ZFHX4, ZFPM2, ZNF469, ZNF521

Column: 43018_2023_628_MOESM2_ESM.xlsx-Table_S7-GPblue
Genes (362): ABCC8, ACTL6B, ADCY1, ADCYAP1, AJAP1, ALB, ALKAL2, AMBP, AMER3, AMY2A, AMY2B, ANKS1B, AP3B2, APLP1, APOBEC2, APOD, APOH, AQP8, ARX, ASB9, ASPDH, ASPNAT, ASTN1, ASXL3, ATCAY, ATRNL1, BAIAP3, BEX1, BHLHA15, BMP5, BSN, C1QL1, C21orf58, C22orf42, C6, CA4, CABP7, CACNA1A, CACNA1B, CACNA1D, CACNA2D2, CADPS, CALN1, CALY, CAMK2B, CAND2, CDH10, CDH22, CDK5R2, CEL, CELA2A, CELA2B, CELA3A, CELA3B, CELF3, CELF4, CEP126, CFC1, CHGA, CHGB, CHRNB2, CHST9, CIROZ, CLPS, CLU, CNGA3, CNIH2, CNTN5, COLEC11, CPA1, CPA2, CPB1, CPLX2, CRH, CRMP1, CRYBA2, CTNNA2, CTNND2, CTRB1, CTRB2, CTRC, CUZD1, DACH2, DCX, DDX25, DLK1, DNAH9, DNAI1, DNAJC6, DPP6, DSCAM, DSCAML1, DUSP26, EDARADD, EFR3B, ELAPOR1, ELAVL4, ENTREP2, EPCIP, ERICH3, ERO1B, F10, F11, FAM135B, FAM222A, FBXL16, FEV, FFAR1, FLRT1, FMN2, FRRS1L, FSTL4, FSTL5, FXYD2, FYB2, G6PC2, GAD2, GAMT, GC, GCG, GCK, GDAP1L1, GJD2, GLRA3, GNAO1, GNMT, GP2, GPM6A, GPR119, GRIA2, GRIA3, GRIA4, GRIK5, GRM4, HLF, HMGCLL1, HOGA1, HS6ST1, IAPP, ICA1L, IGSF11, INA, INS, INSM1, IQSEC3, IRX2, JAKMIP1, KCNA5, KCNA6, KCNB2, KCNG3, KCNH6, KCNIP1, KCNJ11, KCNJ16, KCNJ6, KCNK16, KCNK17, KCNK3, KCNMB2, KIAA1614, KIF19, KIF1A, KIF5A, KIF5C, KL, KLB, KLHDC8A, KLKB1, KSR2, LAMC3, LGI3, LHFPL4, LINGO2, LMO2, LRRC10B, LRRC4, LRRTM2, LRRTM3, LRRTM4, MAFA, MAN1A1, MAP2, MAP3K15, MAP6, MAPK4, MAPK8IP1, MAPK8IP2, MAT1A, MBOAT4, MCOLN3, MEIS1, MPP2, MSI1, MTUS2, MYLK2, MYO3A, MYT1, MYT1L, NAP1L2, NCAM1, NECAB2, NEFH, NEFM, NEUROD1, NEXMIF, NFASC, NKX2-2, NKX2-3, NKX6-1, NOL4, NPHS1, NPTX2, NR0B1, NRSN1, NRXN1, NSG2, NYAP1, OGDHL, OTOGL, P2RY1, PAH, PAK3, PAPPA2, PAX6, PCDHA6, PCP4, PCSK1, PCSK1N, PCSK2, PDE8B, PDIA2, PEX5L, PHYHIPL, PLA2G1B, PLCXD3, PLIN5, PNLIP, PNLIPRP1, POU6F2, PPM1E, PPP1R1A, PPP4R4, PRRT3, PRSS1, PSD, PTPRN, PTPRT, RAB39B, RAB3C, RADX, RASD1, RASGRF1, REEP2, REG1B, RFX6, RGN, RGS9, RIC3, RIMBP2, RIMS2, ROBO2, RTN1, RTN4RL1, RUNDC3A, RUNDC3B, RXRG, SCD5, SCG2, SCG3, SCG5, SCGN, SCN3A, SCN3B, SDK1, SERPINA6, SERPINI2, SERTM1, SEZ6, SEZ6L, SFRP5, SGSM1, SH3GL2, SHISA9, SHISAL2B, SLC16A12, SLC17A6, SLC1A2, SLC22A17, SLC25A34, SLC29A4, SLC30A8, SLC38A4, SLC3A1, SLC4A10, SLC4A4, SLC4A8, SLC6A17, SLC6A4, SLC7A14, SLC7A2, SLC8A2, SLC8A3, SNAP25, SNAP91, SNTG1, SPTB, SPTBN4, SST, SSTR2, SSTR3, ST18, STOX2, STXBP5L, SULT4A1, SVOP, SYCN, SYNGR1, SYP, SYT14, SYT4, SYT6, SYT7, TAGLN3, TCEAL2, TCERG1L, TEKT2, TMCC2, TMEM132B, TMEM132D, TMEM178B, TMEM179, TMEM196, TMEM59L, TMEM63C, TMEM72, TMOD1, TNR, TRIM50, TRIM9, TRPC4, TRPM3, TTLL7, TTR, TTYH1, UCN3, UNC13A, UNC79, UNC80, UPB1, USP2, VAT1L, VGF, VWA5B2, WDR17, WNK2, WNK3, WSCD2, XKR7, ZNF483, ZNF540, ZNF737

Column: 43018_2023_628_MOESM2_ESM.xlsx-Table_S7-GPbrown
Genes (351): ABCD3, ABHD13, ABI1, ACBD5, ACER3, ACSL3, ACTR2, ACTR6, ADAM10, AGFG1, AGPS, ALG10, ALG10B, ALG6, ANKMY2, AP5M1, ARFIP1, ARHGAP12, ARL5A, ARL5B, ARL6IP1, ARL6IP5, ARL8B, ARPP19, ATP6AP2, AZIN1, B3GNT2, BAG4, BCL10, BLOC1S2, BLZF1, BMI1, BROX, BTBD10, BTF3L4, BUB3, BZW1, C1D, C1GALT1, C2orf69, C3orf38, C5orf22, CAPZA2, CARNMT1, CBFB, CCNDBP1, CD164, CD2AP, CD46, CDC42SE2, CEP20, CHMP2B, CHMP3, CHP1, CLDN12, CMAS, CMPK1, CMTM6, CNOT8, COPB1, COPS2, COQ10B, CPNE3, CRYZ, CXADR, CYRIB, DARS1, DCPH1, DCUN1D1, DDAH1, DEK, DENND10, DENR, DERL1, DLD, DPY19L1, DYNLT3, EID1, EIF2A, ENOPH1, ERGIC2, ERO1A, ETFRF1, ETNK1, FAABTP, FAM199X, FANCF, FBXO28, FDFT1, FOXN2, FPGT, GALNT7, GGPS1, GHITM, GLUD1, GMFB, GNG12, GNPNAT1, GOLPH3L, GOLT1B, GPD2, GPN3, GRPEL2, GTPBP10, HACD2, HSD17B11, HSD17B12, IDI1, IER3IP1, IMPA1, IPMK, ITGA6, KATNBL1, KBTBD7, KCMF1, KPNA3, KRAS, LCLAT1, LCOR, LCORL, LDAF1, LIN7C, LIN9, LMBRD2, LYPLA1, LYPLAL1, MACC1, MAPK6, MARCHF5, MAT2B, MBNL3, MBOAT2, MED21, MET, METTL18, MMGT1, MOB1A, MOB4, MPZL3, MRPL42, MRPS16, MRPS30, MSMO1, MTFR1, MTPAP, MYNN, NAA30, NAA50, NAB1, NCKAP1, NDFIP2, NDUFA5, NEBL, NET1, NIPAL1, NIPSNAP2, NMD3, NT5C3A, NT5DC1, NUDT21, NUS1, NXT2, PALS1, PAPOLA, PARD6B, PCNP, PDCD10, PERP, PEX11B, PEX2, PHOSPHO2, PI4K2B, PIGM, PIK3CB, PLEKHF2, POC1B, POLR1F, POLR2M, POT1, PPARG, PPP1CB, PPP1R2, PPP2R5A, PPP2R5E, PPP3R1, PPP4R2, PPP4R3B, PRDX3, PRELID3B, PRKAA1, PRKCI, PRRG1, PTBP3, PTER, PTGES3, PUS7L, RAB10, RAB11A, RAB18, RAB1A, RAB21, RAB22A, RAB27B, RAB2A, RAB5A, RAC1, RAD21, RALB, RAP2C, RBM7, RCN2, REEP3, RFK, RLIG1, RMND5A, RNF103, RNF11, RNF13, RNF139, RNF141, RNF149, RO60, RP2, RPE, SAMTOR, SBDS, SC5D, SCAMP1, SCOC, SCP2, SDCBP, SEC62, SELENOI, SELENOT, SERP1, SFR1, SIAH1, SINHCAF, SLC10A7, SLC25A24, SLC25A46, SLC30A1, SLC30A6, SLC30A9, SLC35A3, SLC35A5, SLC35F5, SLC38A6, SLC39A9, SLC44A1, SMIM15, SMNDC1, SNX4, SNX6, SPAST, SRP19, SRP9, SRPK1, STAG2, STAM2, STK24, STK26, STYX, SVIP, SYPL1, TAX1BP1, TBC1D23, TBL1XR1, TC2N, TCEA1, TDP2, TFAM, TGFA, THAP5, TIMM17A, TIPRL, TLK1, TM4SF1, TM9SF2, TM9SF3, TMBIM6, TMCO1, TMED10, TMED2, TMED5, TMED7, TMEM106B, TMEM123, TMEM128, TMEM135, TMEM167A, TMEM182, TMEM254, TMEM267, TMEM33, TMEM41B, TMEM59, TMEM62, TMEM68, TMEM87B, TMPO, TMX1, TOMM20, TOMM70, TPD52, TPMT, TRIQK, TRMT10A, TRNT1, TRUB1, TSEN15, TSG101, TSN, TSNAX, TSPAN13, TVP23B, TWF1, UBA3, UBE2D1, UBE2D3, UBE2K, UBE2N, UBE2V2, UBE2W, UCHL5, UFM1, UGP2, UHMK1, VAMP7, VDAC2, VKORC1L1, VPS26A, VPS35, VTA1, XPO1, XRCC4, YIPF4, YIPF5, YIPF6, YWHAB, YWHAQ, YWHAZ, ZBTB33, ZBTB41, ZC3H15, ZDHHC13, ZDHHC3, ZFAND6, ZMPSTE24, ZNF706, ZNF92
